Paper: PMC10036842
Gene lists read by software from the paper's tables and supplementary files (Rummagene). Names were converted to human gene symbols, whatever the organism studied; row order is not kept.

Column: DataSheet_2.docx-0-Gene
Caption: primer optimization was determined using the standard curve method. Primer sequences are shown in **Supplemental Table 1**  Click here for additional data file
Genes (9): CD36 IFITM1 OAS1 RIGI RPLP0 SLC27A1 SLC27A2 SLC27A4 STAT1
